Source: Rummagene, which extracts columns of genes from supplementary tables. Genes are given as human symbols even where the study used another organism, and not in the table's order.

Genes (141): ACLY, AQR, ARG1, BUB3, CD2BP2, CDC5L, CDK12, CELF1, DDX17, DDX23, DDX46, DDX5, DHX15, DHX36, DNAJC8, EEF1A1, EEF1A2, EFTUD2, EIF3B, ELAVL1, FAM120A, GGCT, GPATCH8, HNRNPA0, HNRNPA1, HNRNPA2B1, HNRNPA3, HNRNPC, HNRNPD, HNRNPF, HNRNPH1, HNRNPH2, HNRNPH3, HNRNPK, HNRNPL, HNRNPR, HNRNPU, HNRNPUL2, HSPA1L, HSPA2, HSPA5, HSPA8, HSPA9, HTATSF1, IGF2BP3, ILF2, ILF3, LUC7L, LUC7L2, LUC7L3, MATR3, MBNL1, MTREX, NCBP1, NCBP2, PABPC1, PABPC1L, PABPC3, PABPC4, PCBP1, PCBP2, PDCD6, PHF5A, PPIH, PRDX1, PRDX2, PRKDC, PRPF19, PRPF31, PRPF4, PRPF40A, PRPF6, PRPF8, PSMA1, PSMA7, PSMA8, PSMB6, PTBP1, PUF60, RAVER1, RBFOX2, RBM25, RBM39, RBM45, RBMX, RNPS1, RPS27A, RTCB, S100A7, SART1, SF1, SF3A1, SF3A2, SF3A3, SF3B1, SF3B2, SF3B3, SF3B4, SF3B5, SF3B6, SNRNP200, SNRNP40, SNRNP70, SNRPA, SNRPA1, SNRPB, SNRPB2, SNRPC, SNRPD1, SNRPD2, SNRPD3, SNRPE, SNRPF, SNRPG, SNRPN, SREK1, SRRM2, SRRT, SRSF1, SRSF10, SRSF11, SRSF3, SRSF4, SRSF5, SRSF6, SRSF7, SRSF9, STRBP, SYNCRIP, THOC2, THRAP3, TRA2B, U2AF1, U2AF2, USP39, YBX1, YBX3, ZC3H18, ZC3H4, ZCCHC8, ZNF207
Column: elife-19743-supp1.xlsx-Supplemental_File_1a-Supplemental_File_1a_Proteins_present_in_the_PTBP1-repressed_WT_the_active_MUT_and_the_EDC_complexes_from_SILAC_experiment_1
Caption: cells that were both derepressed upon PTBP1 depletion and bound PTBP1 in iCLIP analysis (**Supplementary file 1**)  (a) Proteins present in the PTBP1-repressed (WT), the active (MUT) and the EDC complexes in SILAC experiment 1. (b) Proteins present in the PTBP1-repressed, the active-early and the EDC complexes in SILAC experiment 2. (c) Comparison of protein enrichments seen in SILAC experiment 1 and SILAC experiment 2. (d) NSAF scores of proteins identified in SILAC experiment 1. (e) NSAF scores of proteins from SILAC experiment 2. (f) Positions of PTBP1 crosslinking sites on validated PTBP1-repressed exons.DOI: http://dx.doi.org/10.7554/eLife.19743.012

Genes (166): ACIN1, ACLY, ACTB, ACTG1, ALDOA, ANXA2, APEX1, BUB3, CCT8, CD2BP2, CDC5L, CDK11A, CDK11B, CELF1, CYCS, DDX17, DDX23, DDX46, DDX5, DHX15, DHX36, DHX9, DNAJC8, DSC1, DSP, EEF1A1, EEF1B2, EFTUD2, ELAVL1, ENO1, ERH, FAM120A, FLG2, FUS, GAPDH, GBE1, GEMIN5, HNRNPA1, HNRNPA2B1, HNRNPA3, HNRNPC, HNRNPD, HNRNPF, HNRNPH1, HNRNPK, HNRNPL, HNRNPR, HNRNPU, HNRNPUL2, HRNR, HSPA1A, HSPA1L, HSPA5, HSPA6, HSPA8, HTATSF1, IARS1, ILF2, ILF3, JUP, KRT1, KRT10, KRT13, KRT15, KRT16, KRT2, KRT5, KRT9, LARS1, LTF, LUC7L, LUC7L2, LUC7L3, MBNL1, NCBP1, NCBP2, PA2G4, PCBP1, PCBP2, PDCD6, PEBP1, PGK1, PHF5A, PPIA, PPIB, PRDX1, PRKDC, PRPF19, PRPF38B, PRPF4, PRPF40A, PRPF6, PRPF8, PSMA1, PSMA3, PSMA4, PSMA6, PSMA7, PSMB1, PSMB5, PTBP1, PUF60, PYGL, RBM25, RBM39, RBM45, RBM5, RBMX, RPS27A, SAP30BP, SART1, SF1, SF3A1, SF3A2, SF3A3, SF3B1, SF3B2, SF3B3, SF3B4, SF3B5, SF3B6, SNRNP200, SNRNP40, SNRNP70, SNRPA, SNRPA1, SNRPB, SNRPB2, SNRPC, SNRPD1, SNRPD2, SNRPD3, SNRPF, SNRPN, SOD1, SREK1, SRRM2, SRRT, SRSF1, SRSF10, SRSF11, SRSF2, SRSF3, SRSF4, SRSF5, SRSF6, SRSF7, SRSF8, SRSF9, STRBP, SUB1, SYNCRIP, TGM3, TKT, TPI1, TRA2A, TRA2B, U2AF1, U2AF2, USP39, XAB2, XRCC5, YBX1, YBX3, YWHAG, ZNF207
Column: elife-19743-supp1.xlsx-Supplemental_File_1b-Supplemental_File_1b_Proteins_present_in_the_PTBP1-repressed_the_active_and_the_EDC_complexes_in_SILAC_experiment_2

Genes (97): ACLY, BUB3, CDC5L, CELF1, DDX17, DDX23, DDX46, DDX5, DHX15, DHX36, EEF1A1, EEF1A2, EFTUD2, ELAVL1, HNRNPA0, HNRNPA1, HNRNPA2B1, HNRNPA3, HNRNPC, HNRNPF, HNRNPH1, HNRNPK, HNRNPR, HSPA1L, HSPA5, HSPA8, HTATSF1, IGF2BP3, ILF2, ILF3, LUC7L2, LUC7L3, MBNL1, NCBP1, NCBP2, PCBP1, PCBP2, PDCD6, PHF5A, PRKDC, PRPF19, PRPF4, PRPF40A, PRPF6, PRPF8, PSMA7, PTBP1, PUF60, RAVER1, RBFOX2, RBM25, RBM39, RBM45, RBMX, RPS27A, SART1, SF1, SF3A1, SF3A2, SF3A3, SF3B1, SF3B2, SF3B3, SF3B4, SF3B6, SNRNP200, SNRNP40, SNRNP70, SNRPA, SNRPA1, SNRPB, SNRPB2, SNRPC, SNRPD1, SNRPD2, SNRPD3, SNRPE, SNRPF, SNRPN, SREK1, SRRM2, SRRT, SRSF1, SRSF11, SRSF3, SRSF6, SRSF7, SRSF9, SYNCRIP, TRA2B, U2AF1, U2AF2, USP39, YBX1, YBX3, ZC3H18, ZNF207
Column: elife-19743-supp1.xlsx-Supplemental_File_1c-Supplemental_File_1c_Comparison_of_protein_enrichments_seen_in_SILAC_1_and_SILAC_2

Genes (278): ACIN1, ACLY, ACTB, ACTG1, ALB, ALDH2, AMY1A, ANXA1, ANXA2, AQR, ARG1, ARGLU1, ATP5F1B, AZGP1, BUB3, CALML5, CALU, CASP14, CAT, CCNK, CD2BP2, CDC5L, CDK12, CDSN, CELF1, CHERP, CLTC, CST1, CST4, CST6, CSTA, CTSD, DCD, DDX1, DDX17, DDX23, DDX46, DDX5, DHX15, DHX36, DMKN, DNAJC8, DSC1, DSC3, DSG1, DSP, EEF1A1, EEF1A2, EEF1G, EFTUD2, EIF3A, EIF3B, EIF3C, EIF4A1, ELAVL1, ENO1, FABP5, FAM120A, FECH, FLG, FLG2, FUS, GAPDH, GFAP, GGCT, GPATCH8, HNRNPA0, HNRNPA1, HNRNPA2B1, HNRNPA3, HNRNPAB, HNRNPC, HNRNPD, HNRNPF, HNRNPH1, HNRNPH3, HNRNPK, HNRNPL, HNRNPM, HNRNPR, HNRNPU, HNRNPUL2, HRNR, HSPA1L, HSPA2, HSPA5, HSPA8, HSPA9, HSPB1, HSPD1, HTATSF1, IGF2BP3, ILF2, ILF3, JUP, KPRP, KRT1, KRT10, KRT13, KRT14, KRT16, KRT17, KRT19, KRT2, KRT20, KRT23, KRT3, KRT4, KRT5, KRT6A, KRT6B, KRT6C, KRT72, KRT73, KRT76, KRT77, KRT78, KRT79, KRT8, KRT80, KRT9, LGALS7, LSM2, LUC7L, LUC7L2, LUC7L3, MATR3, MBNL1, MTREX, MYH9, NCBP1, NCBP2, PABPC1, PABPC1L, PABPC3, PABPC4, PCBP1, PCBP2, PCNX2, PDCD6, PHF5A, PIP, PKM, PKP1, POF1B, PPIH, PPP2R1A, PRDX1, PRDX2, PRDX3, PRH1, PRKDC, PRPF19, PRPF3, PRPF31, PRPF38B, PRPF4, PRPF40A, PRPF6, PRPF8, PRSS1, PRSS2, PSMA1, PSMA5, PSMA7, PSMA8, PSMB6, PTBP1, PUF60, RACK1, RBFOX2, RBM25, RBM39, RBM45, RBMX, RNPS1, RPS13, RPS18, RPS19, RPS2, RPS27A, RPS3, RPS3A, RPS4X, RPS8, RPS9, RPSA, RTCB, RUVBL2, S100A7, S100A8, S100A9, SAP30BP, SART1, SBSN, SERPINB12, SERPINB3, SERPINB4, SF1, SF3A1, SF3A2, SF3A3, SF3B1, SF3B2, SF3B3, SF3B4, SF3B5, SF3B6, SHMT2, SLC25A4, SLC25A5, SMNDC1, SMR3B, SNRNP200, SNRNP27, SNRNP40, SNRNP70, SNRPA, SNRPA1, SNRPB, SNRPB2, SNRPC, SNRPD1, SNRPD2, SNRPD3, SNRPE, SNRPF, SNRPG, SNRPN, SOD1, SREK1, SRRM2, SRRT, SRSF1, SRSF10, SRSF11, SRSF3, SRSF4, SRSF5, SRSF6, SRSF7, SRSF9, STRBP, STT3A, SYNCRIP, TGM1, TGM3, THOC1, THOC2, THOC3, THOC5, THOC6, THOC7, THRAP3, TPI1, TRA2A, TRA2B, TRIO, TTN, TUBA1A, TUBA1B, TUBA1C, TUBB, TUBB3, TUBB4B, TXN, U2AF1, U2AF2, U2SURP, USP39, VIM, YBX1, YBX3, ZC3H18, ZC3H4, ZCCHC8, ZNF207, ZNF569
Column: elife-19743-supp1.xlsx-Supplemental_File_1d-Supplemental_File_1d_NSAF_scores_of_proteins_identified_in_SILAC_experiment_1

Genes (487): ABCF1, ACIN1, ACLY, ACTB, ACTG1, ACTL6A, ADRM1, AGGF1, AGL, AIMP1, ALB, ALDH9A1, AMY1A, AMY2A, AMY2B, ANXA1, ANXA2, APEX1, AQR, ARG1, AZGP1, BCAS2, BCLAF1, BLMH, BUB3, CABIN1, CAD, CALM1, CALML3, CALML5, CASP14, CAT, CCAR1, CCAR2, CCT2, CCT3, CCT4, CCT5, CCT6A, CCT7, CCT8, CD2BP2, CDC27, CDC5L, CDK11A, CDK11B, CDSN, CELF1, CHERP, COPB2, CPSF7, CRNKL1, CRNN, CST1, CST2, CST4, CST6, CSTA, CSTF1, CSTF2, CTSD, DARS1, DCD, DDX1, DDX17, DDX23, DDX39A, DDX3X, DDX46, DDX5, DHX15, DHX36, DHX8, DHX9, DKC1, DMKN, DNAJA2, DNAJB1, DNAJC7, DNAJC8, DSC1, DSC3, DSG1, DSP, DYNC1H1, DYNC1I2, DYNC1LI1, ECM1, ECPAS, EEF1A1, EEF1B2, EEF1D, EEF1G, EEF2, EFTUD2, EIF1AX, EIF2A, EIF2S1, EIF2S2, EIF2S3, EIF4A1, EIF4A2, ELAVL1, ENO1, EPRS1, ERH, ESRP2, EWSR1, FABP5, FAM120A, FIP1L1, FLG, FLG2, FUS, GAPDH, GEMIN4, GEMIN5, GGCT, GPATCH11, GPATCH8, GSN, GTF2I, H2AC1, H2AC11, H2AC12, H2AC14, H2AC18, H2AC20, H2AC25, H2AC4, H2AC6, H2AC7, H2AJ, H2AX, H2AZ1, H2AZ2, HDLBP, HNRNPA1, HNRNPA2B1, HNRNPA3, HNRNPAB, HNRNPC, HNRNPCL1, HNRNPD, HNRNPF, HNRNPH1, HNRNPH3, HNRNPK, HNRNPL, HNRNPLL, HNRNPR, HNRNPU, HNRNPUL1, HNRNPUL2, HRNR, HSP90AB1, HSPA1A, HSPA1L, HSPA2, HSPA5, HSPA6, HSPA8, HSPB1, HSPD1, HTATSF1, IARS1, IGF2BP3, IK, IL36G, ILF2, ILF3, ISY1, JUP, KARS1, KHSRP, KLK7, KPLCE, KPNA2, KPRP, KRT1, KRT10, KRT12, KRT13, KRT14, KRT15, KRT16, KRT17, KRT18, KRT19, KRT2, KRT3, KRT31, KRT32, KRT33B, KRT35, KRT4, KRT5, KRT6A, KRT6B, KRT6C, KRT7, KRT72, KRT73, KRT74, KRT75, KRT76, KRT77, KRT78, KRT79, KRT80, KRT85, KRT86, KRT9, LARS1, LDHA, LDHB, LGALS7, LMNA, LTF, LUC7L, LUC7L2, LUC7L3, LYZ, MAGOH, MAGOHB, MAP4, MATR3, MBNL1, MBNL2, MBNL3, MTA2, MTREX, MYH9, NCBP1, NCBP2, NCCRP1, NEB, NELFA, NELFE, NUCLEOLIN, NUDT21, PA2G4, PAF1, PARP1, PCBP1, PCBP2, PCNP, PDCD6, PDCD7, PDS5A, PHAX, PHF5A, PIGR, PIP, PKM, PKP1, PLEC, PLRG1, PNN, PNP, POF1B, POTEE, PPIE, PPIG, PPIH, PRDX1, PRDX2, PRKDC, PRP4K, PRPF19, PRPF3, PRPF38B, PRPF4, PRPF40A, PRPF40B, PRPF6, PRPF8, PRPS1, PRPS2, PRPSAP1, PRPSAP2, PSMA1, PSMA2, PSMA3, PSMA4, PSMA5, PSMA6, PSMA7, PSMB1, PSMB2, PSMB3, PSMB4, PSMB5, PSMB6, PSMB7, PSMC1, PSMC2, PSMC3, PSMC4, PSMC5, PSMC6, PSMD1, PSMD11, PSMD12, PSMD13, PSMD2, PSMD3, PSMD4, PSMD6, PSMD7, PSMD8, PSME4, PTBP1, PTBP3, PUF60, PYGB, PYGL, PYGM, RACK1, RALY, RANBP9, RARS1, RAVER1, RAVER2, RBBP4, RBBP7, RBFOX1, RBFOX2, RBM10, RBM17, RBM25, RBM39, RBM45, RBM47, RBM5, RBMX, RNF213, RNPC3, RNPS1, RPS11, RPS12, RPS13, RPS14, RPS16, RPS18, RPS19, RPS21, RPS25, RPS27, RPS27A, RPS3, RPS3A, RPS4X, RPS6, RPS8, RPS9, RPSA, RTRAF, RUVBL1, RUVBL2, S100A7, S100A8, S100A9, SAFB, SAFB2, SAP30BP, SART1, SCAF4, SERPINA12, SERPINB12, SERPINB3, SERPINB7, SF1, SF3A1, SF3A2, SF3A3, SF3B1, SF3B2, SF3B3, SF3B4, SF3B5, SF3B6, SLC4A1AP, SMARCA2, SMARCA4, SMARCC1, SMC2, SMN1, SMU1, SND1, SNRNP200, SNRNP40, SNRNP48, SNRNP70, SNRPA, SNRPA1, SNRPB, SNRPB2, SNRPC, SNRPD1, SNRPD2, SNRPD3, SNRPE, SNRPF, SNRPG, SNRPN, SNU13, SOD1, SON, SPEN, SPRR1A, SPRR1B, SPRR2A, SPRR2B, SPRR2D, SPRR2E, SPRR2G, SREK1, SRRM1, SRRM2, SRRT, SRSF1, SRSF10, SRSF11, SRSF3, SRSF4, SRSF5, SRSF6, SRSF7, SRSF8, SRSF9, STIP1, STRBP, SUGP1, SUMO2, SYNCRIP, TARDBP, TCP1, TGM3, THOC2, THRAP3, TPI1, TPM3, TPP2, TRA2A, TRA2B, TRANK1, TRIR, TSLIG3B, TSR1, TTN, TUBA1A, TUBA1B, TUBA1C, TUBA4A, TUBB, TUBB2A, TUBB2B, TUBB3, TUBB4B, TXN, TXNL1, U2AF1, U2AF1L4, U2AF2, U2SURP, UCHL5, USP39, VAT1, VCP, WDR82, XAB2, XRCC5, XRCC6, YBX1, YBX3, YWHAB, YWHAE, YWHAG, YWHAZ, ZC3H18, ZC3H4, ZC3HAV1, ZCCHC8, ZNF207, ZNF830, ZRSR2
Column: elife-19743-supp1.xlsx-Supplemental_File_1e-Supplemental_File_1e_NSAF_scores_of_proteins_from_SILAC_experiment_2

Paper: PMC5122456
